Paper: PMC9627491
Source: Rummagene, which extracts columns of genes from supplementary tables. Genes are given as human symbols even where the study used another organism, and not in the table's order.

Column: Table_1.xlsx-Sheet1-Gene_Name
Caption: The original contributions presented in the study are included in the **Supplementary Material**  Click here for additional data file
Genes (1021): HAUS2 CEBPG KIF3A PEX26 PDSS1 BRD2 PBX4 PCSK5 SIK1 FKBP6 SCN8A IL33 L3HYPDH MARK1 FGF1 PSG5 STAT5A ADAM10 MZF1 LBR C1R HACE1 RND3 HADH GTF3C1 EI24 EZH2 LGALS8 BCO2 CXCL12 HPSE2 CCDC92 GNPAT GANAB PTPRS EIF2A ADGRA3 RAB5C ARID4B CHRDL2 CAST SPRY1 SLC37A3 HNRNPR PRKD1 RAB24 TRIO CUL3 ATRIP FBLN7 SETDB2 STK33 MLKL PPP6C ADAMTS18 TAF1 PIGG GLYCTK HBS1L SLC26A11 TRPC4 KLHL8 CLEC2D PEX19 FBXO9 SPTB PMS2 MLH1 NSUN2 EIF4E SGCD PAICS PFKFB4 EEF1D TIMELESS DAXX MGAT1 PCSK1 ROBO2 AHI1 CBL STEAP1 CD4 SDC1 RAB30 PDPR ST3GAL4 CREB3 SRP68 PTGES2 FOLR1 MAP7 MATR3 FRA10AC1 NCAM1 TTC3 PGAP1 KIFC1 TMOD1 CAND1 NF1 EIF2AK2 TGFB3 DCTN2 JDP2 RNPC3 ORC2 CEP152 MELK DISC1 AUH RTEL1 UBE2V1 TRAF1 TSEN15 HES1 HSD17B4 SIX5 BARD1 NRP2 IL7R MEIS2 DIO2 TDRD3 DSE LEMD3 RNF111 ARHGAP10 AMBRA1 ABTB3 KCNQ3 MITF JAM2 FAM161A GAB2 SCMH1 SNX17 PSTPIP1 EGR2 SP3 EIF2S2 PUDP ACP3 CTSB KLHL7 NCALD ADGRG1 GABPB1 FUBP1 AFAP1 SLC25A26 MBNL1 HDGF NFIA AIF1 ECM2 DLG1 PLOD1 TFEB MUTYH OS9 MED24 DCP1A G3BP1 DHX16 PIN1 CAMK4 ANP32E MUC1 SLC22A17 NPM1 SVIL MLF1 ADAMTS9 CREB1 PEX1 SP4 CSNK1E SETD7 HLF HGF U2AF1 OLR1 RPGRIP1L PTPRU CASP10 RAB15 RBL1 VAMP7 ABL2 TOP2A ZBTB41 ERF GPR17 KCNH5 MINK1 FGD2 EDA NRBP1 NIN PDE2A KCNQ5 BIRC5 SCML2 U2SURP ICAM2 GRB2 EIF3J MAMLD1 SHISA5 RIN1 PBK MX1 PPIE PTPDC1 CACNB4 NRCAM MSL2 MED25 ASB8 PDGFB PLEC IRF3 ISY1 MYO10 DNAJC27 ADGRL2 TRPV4 SACS SMU1 NBR1 MYL6 HRH1 CROT FYN FASTKD2 ARHGEF10 PNISR LEF1 BRPF1 RNF19B APAF1 SMC2 TACC2 MRPL48 CACNA1G ING4 PLK4 HELQ RIMBP2 CHRM2 FGD4 KBTBD4 IL1RAP ADAM15 GPR63 BCL10 CEP55 CCHCR1 HMGXB4 EHD1 ADGRF3 PTPRE STAM CYP2D6 NEDD4L CDK10 PPIL6 STX18 DNMBP PLAGL1 COA1 SKIL EXTL3 CD59 DHRS4 GHR ZBTB47 DPH2 PARG ITGA6 PLOD2 DDHD2 PLS3 CNTN1 NFASC LEO1 THOC6 IFT122 FADS2 PITX2 DNPEP EIF3C RAD54L2 PPP4R4 B3GALNT2 TTN P2RX4 SLC43A3 GBGT1 GCLC CASP1 CACNA1C CHEK1 GIT2 SAP25 DEK DNMT3A RERG GPR161 CDK5RAP2 DNM1 EOGT CENPA MAP9 TASP1 PDPK1 IGF1R GNA13 ATP2A1 TRPV1 P2RY11 SLC37A4 PI4KA SPATA2 P2RY6 CCDC85B NRDC ABLIM1 IGF2 SMUG1 MCM10 ABI2 RAD9A UBE2Q1 PDK1 COA6 SHC1 ZMAT3 RAP1B INTS8 PDPN ABHD10 TOMM34 CACNA2D1 SRSF10 KIF14 MSH5 PMP22 NTN4 RAP2C ERCC1 PIAS2 FBXO42 NUMBL HERC3 PSMC3IP ZBTB40 ARL1 SNRK COX11 STXBP6 PLCL2 ADAM9 AZI2 LAMA4 PIGT PPWD1 ECI2 NPHP1 ING1 DNAJC25 ATXN10 STIL RAB6C TRIM7 NEIL1 CNTN5 OAZ3 KCNT2 WDR83 CDT1 COQ4 LEPR SLC16A6 ECI1 CEP97 RAD9B CDCA8 CTNND1 UBE4A TUBB IL17RE CDC20 NRG1 ODF2 RRP12 MRPL43 SLC35A5 COMT SF1 ARMC1 CRYAB ATP2A2 PXN TREM1 SP1 ABCG2 ADGRL3 CDKAL1 GPATCH2 SAP30 CLK1 CREM RDX FANCB MTRR HELB CEP78 NDUFA10 PLAU PRMT7 TRIM52 RUBCN MIB1 ETV4 DCAF4 DNAJB14 SREK1 NDUFAF7 PFKFB3 SNX19 TP53INP1 ASAH2 DHX57 PKP2 OPA1 CLASRP RBM15 SMARCAD1 SRPK1 TPCN1 KIF15 BRD8 SUZ12 SENP7 TWNK TSLP STK36 RASGRF2 CDC25B ATG13 TBCCD1 RRM2 FBXW8 POR CENPM MGAT5B PCYT2 KCNE1 FANCI DCTN5 DNAI2 CPZ HSD3B7 DIS3L2 DET1 CAPNS2 ACP2 LDB1 SPTA1 PBX3 SEC24B PARD3 ELP2 CEP95 MTERF1 TGIF1 CIT ARFGAP1 MRE11 LMNB1 ANKRD44 APLP2 NFYC SIKE1 RCAN3 PIGW KRT2 SPG11 FBXO44 CSPG5 HDAC9 FXN MTHFD2 GLRB REST INPP4A ACOT7 ATN1 RHBDD1 CASP8 DOHH MYO6 CASP2 NKTR TRIM5 MLST8 ERAP2 SLC16A1 CENPO CEP83 ST8SIA5 NDUFS1 CARD6 APOL1 IGSF11 INTS2 PNPLA8 POLD1 MED23 SAP130 WWC1 POLK DCAF11 ANLN EML6 IFIT1 CAMK2B GNA12 ORC4 NMD3 MGRN1 NUDT9 TRPC3 CASP7 PCM1 NF2 COX18 SIGIRR ZNF274 DNAJA4 ADAMTS13 EDNRA CPAP CASK GOT2 DDB2 SPRY3 MGLL RAB34 ABCB1 VPS13D ZBTB43 TEKT4 KLF4 AP4E1 NDUFS2 MATN3 LITAF INTS7 AMPH VAV1 TEP1 CDC25A NTAN1 ADAM11 TRIP12 PRC1 ATG16L1 CIITA RBM26 SETMAR NRF1 BRCA1 SLC16A9 RALGDS ABHD11 H6PD CD109 ELOVL1 FOS SNAP25 SPOCD1 PHYH DYSF PCGF5 UBB SSR1 CPVL SNX16 SLC4A8 TBC1D5 SGK1 ADAM28 FBXL19 CDK2 NMU DCP2 SMAD7 GYPC RABEP1 SLC16A7 GNB3 CEP85 RNF167 SPAST RNF182 KRIT1 HSD17B7 MAX AGL RASAL2 CYP1A1 NFIB ATP1B1 FANCD2 SLC7A7 TCN2 FBXO46 PKN1 ILF2 ZBTB8A LTK BLNK COQ7 NUP153 DPP8 FGFR3 DHRS7 NUDT2 KMT2C KHK NFX1 CHST12 SLIT3 SPG21 PPP5C TPGS2 TSR2 CANT1 MEF2A TP73 HIF3A MAPK8 PRKCD LARP6 RNF170 NPNT ACP6 MINPP1 CCR7 TSC1 SERPINE2 EYA4 LY75 WIF1 MDK LIG1 RNPEP RNH1 EML5 GALK2 SLC16A4 SP100 CDCA2 PTCH1 PRORP PRKCZ CDH13 BUB1 PPP1R3A SNX15 SETD6 SPICE1 ACACA NDRG1 TAF6 DOK1 ZWILCH IST1 RAB43 ASCC1 FNTB CACNA1A CDC7 NRG2 L1CAM HMGB2 CUBN SDCBP TBCK NCK1 ASPH PROS1 HOMER1 CSAD PARP9 SLC16A3 DSP SPRY4 TOP1 MIS12 CPT1B SLC35H1 PCYT1A SELPLG RNF146 ZNF592 CBLL1 KCNMA1 HYDIN MEF2C ATG5 AKR1C2 FUT8 GATA2 SFI1 JAM3 CASP9 CD14 CEP162 LMLN TGFA PIF1 KPNA1 PIGB ADGRG2 ARFRP1 TGFBR3 MBOAT7 DYRK1A FBXO34 CABIN1 ZBTB45 VPS29 PLG NUDT5 AVIL IL15RA PASK EFTUD2 IGF2BP1 KLHL26 XRCC3 USP1 PDE4A LDLR CENPF DNM1L ITPR1 EXO5 IRAK3 RGS3 PRSS23 SSR3 TSC2 DGUOK PGAM5 HACL1 CDC45 ASB5 MYSM1 POLA1 COX15 PALM2AKAP2 CCT5 DMD RBM14 GCNT2 CNTN2 FHL2 LRRC49 OBSCN DHX35 IL1R1 STAG3 FGFR1 TRPM4 GP5 FOXRED1 CEP70 ST3GAL3 TCTN2 SRD5A1 STAT2 ABCC4 CDH10 SNAPC5 STAU1 BDNF PEPD SYT1 SNAP47 F7 KATNA1 DDX3Y SMOC1 USP3 TRAF5 KIF22 CEP57 CES1 BACE1 PLP1 VPS45 ARSG FRS2 ACVR2A MLH3 NAXD FDXR EXO1 AASDH DNMT3B USP19 SPOP ARSA TSPAN9 LRSAM1 DAPK1 GART DNAJC17 SLC26A6 N4BP2 BTBD10 FLNA TOPORS EGF PSMA3 CHODL MMP1 RANBP3 CMKLR2 VTI1B RNF122 BSCL2 IFT74 NBL1 RNF20 RIF1 OIP5 PLAG1 JAK2 TCOF1 ZFYVE1 KLC1 EXOG CLU CCN2 MCM8 TRIM45 AKAP3 RASSF1 FMOD EXTL2 PTPRK JAK1 C1S RGMA STAT4 FZD6 ITGB7 CEP164 IFNAR2 TCF7L2 PLK1 BTD UBTF BBS9 IFT81 CYB561D2 MED20 MBD1 BTBD7 TARBP2 SYNE2 DHX29 HMGB3 ERG RNPS1 TRIB3 NXN AP4B1 LARP4 SCN4B TTF1 CDK13 SLC25A44 IDUA KALRN ATRX CASP6 EIF4G1 HDAC6 HEPH GALC PRKG2 TYW5 TRIM16 MRPL42 CHRD SIK3 C5 PSMA4 KANSL1 THTPA AKAP13 OFD1 DNAJB4 EIF2B4 IL11RA STX16 TOLLIP ULK4 CCNT1 CAPG DES CA2 STEAP2 FOSB IFT88 SENP5 TSLIG3B BAX PDP1 SLC44A3 LZTFL1 TFDP2 SYCE1 PUS10 ADAM22 TFIP11 PTGES3 RFX6 PCF11 CER1 OSCAR SEMA3F CKAP2 ITPA APC MKS1 STMN1 FBXO28 LTV1 TRAF3 PTPN20 PPP1R9B GSN KTN1 FGFR2 MKI67 TAF1C SRF LOX CWC27 AMOT SMPD4 DAG1 CTNNB1 TRIM46 SNCAIP ADGRG6 NEDD1 SIPA1 MOV10 NFAT5 HSPBAP1 SERGEF ANGPT1 ZFAND4 TDP1 AURKB EZH1 RAD52 MSL3 ASB6 STOM HMGA1 ACP5 SLC4A7 ARNT UFD1 NMNAT1 MED15 HDAC7 EPHX2 MECOM PDE4DIP CLCN2 ADCY7 GIT1 FAM234A EYA3 MKKS CSNK1D ITGA2 MCPH1 SGO2 CDC25C CACNB1 GNB1 EPS15 TSEN2 HERC4 PEX16 TAF7 ZBTB38 CNTROB OGT MUSK PIAS1 METTL6 MYLK CORIN IL12RB2 BMF NAPEPLD CAPN1 HECTD2
